Gene lists read by software from the paper's tables and supplementary files (Rummagene). Names were converted to human gene symbols, whatever the organism studied; row order is not kept.

Genes (42): A1BG, ACTB, AHSG, ALB, APOD, APOF, APOH, C1R, C1S, C4BPA, C9, CLEC3B, CRP, CST3, F13B, FCN2, FGA, FGB, FGG, FN1, GSN, HP, ITIH1, ITIH2, ITIH3, ITIH4, LRG1, LYZ, ORM1, PGLYRP2, PON1, PPBP, S100A8, S100A9, SAA4, SERPINA3, SERPINA6, SERPING1, TIMP1, TNFRSF10A, VCAM1, VWF
Column: fmolb-08-632290.nxml--Unnamed_0
Caption: the literature (D’Alessandro et al., 2020; Shen et al., 2020; Messner et al., 2020). **Table 1**  Comparison of modulated exosomal proteins with regulated serum proteins in COVID-19 patients reported in literature. Protein modulation (Up or Down) is indicatedGeneA1BGACTBAHSGALBAPO2APODAPOFAPOHC1RC1SC4BPAC9CLEC3BCRPCST3F13BFCN2FGAFGBFGGFN1GSNHPIGHV1-2IGHV3-15IGHV3–23IGHV3–9IGHV4–28IGHV4–38–2IGKV1–5IGKV4–1ITIH1ITIH2ITIH3ITIH4LRG1LYZORM1PGLYRP2PON1PPBPS100A8S100A9SAA4SERPINA3SERPINA6SERPING1TIMP1VCAM1VWF

Genes (15): ANXA6, APC, AZGP1, C8A, CLU, EMSY, F11, FGA, JUP, NUCLEOLIN, PRSS3, QSOX1, SAA1, SAA2, TPI1
Column: table3.docx-4-Gene
Caption: Click here for additional data file

Paper: PMC7937875
